Gene lists read by software from the paper's tables and supplementary files (Rummagene). Names were converted to human gene symbols, whatever the organism studied; row order is not kept.

Genes (28): CASP3, KPNA2, AURKB, MCM2, CCNB2, CCNH, BCL2, MKI67, CDKN1A, CCNF, MAD2L1, ABL1, CDKN3, CCND1, CCNA2, CDC25C, GTSE1, TP53, CCND2, CDK5R1, CCND3, CCNB1, BIRC5, CUL1, CDC20, SERTAD1, MDM2, MCM3
Column: v1.xml-Table_2-Official_Gene_Symbol

Paper: PMC4049325
